Source: Rummagene, which extracts columns of genes from supplementary tables. Genes are given as human symbols even where the study used another organism, and not in the table's order.

Genes (2389): AACS, AARS2, AARSD1, AASDH, AASS, ABCA7, ABCB6, ABCB7, ABCC1, ABCC5, ABCD4, ABCF1, ABCF3, ABHD11, ABHD12, ABHD14A-ACY1, ABHD3, ABI1, ABI2, ABI3BP, ABITRAM, ABLIM1, ABLIM2, ABLIM3, ABRAXAS1, ACACA, ACAD10, ACADM, ACAP2, ACAP3, ACBD5, ACIN1, ACOX1, ACSL3, ACTN1, ACTN2, ACTN4, ACYP1, ADAM15, ADAM22, ADAM23, ADAM32, ADAMTS13, ADAMTS14, ADAR, ADARB1, ADD1, ADD3, ADGRB1, ADGRB2, ADGRB3, ADGRL1, ADGRL2, ADGRL3, ADGRV1, ADHFE1, ADPGK, ADRM1, AEBP1, AFAP1, AFDN, AGA, AGAP1, AGAP2, AGPAT4, AGPAT5, AGRN, AHCTF1, AHDC1, AHI1, AK3, AKAP11, AKAP7, AKAP8, AKAP8L, ALCAM, ALDH3B1, ALDOA, ALG11, ALG13, ALKBH1, AMACR, AMIGO2, AMMECR1L, AMPD2, AMPH, ANAPC15, ANGEL2, ANK3, ANKAR, ANKDD1A, ANKFY1, ANKHD1, ANKMY1, ANKRD11, ANKRD12, ANKRD13A, ANKRD13C, ANKRD24, ANKRD26, ANKRD33B, ANKRD36, ANKRD36B, ANKRD36C, ANKRD37, ANKRD52, ANKRD6, ANKRD9, ANKS3, ANKZF1, ANO2, ANO8, ANP32E, ANTKMT, ANXA2, ANXA6, ANXA7, AP1AR, AP1G1, AP1G2, AP1S3, AP2A1, AP2A2, AP2B1, AP2M1, AP3D1, AP3S1, AP4E1, APC, APEH, APLP1, APLP2, APOC1, APPL2, ARAP3, ARCN1, ARFGEF2, ARFIP1, ARFRP1, ARG2, ARHGAP12, ARHGAP17, ARHGAP19, ARHGAP21, ARHGAP23, ARHGAP27, ARHGAP44, ARHGAP8, ARHGEF10, ARHGEF11, ARHGEF12, ARHGEF7, ARID4A, ARID5B, ARIH2, ARL13B, ARL15, ARMC10, ARMC9, ARMCX2, ARNT, ARPC4, ARRB1, ARVCF, ASAH2B, ASAP1, ASAP2, ASIC3, ASIC4, ASXL3, ATAD5, ATCAY, ATE1, ATF2, ATF7IP2, ATG16L2, ATG4A, ATG4D, ATG9A, ATP11B, ATP1A1, ATP1B3, ATP2B1, ATP2B2, ATP2B3, ATP5MJ, ATP5MK, ATP5PF, ATP5PO, ATP6V0A1, ATP6V0B, ATP6V1H, ATP7B, ATP8A1, ATP9A, ATP9B, ATR, ATRNL1, ATXN2, ATXN3, AUH, AUP1, AURKA, AUTS2, AXIN1, AXIN2, B3GALNT2, B3GAT1, B4GALNT4, BACC1, BACH2, BAIAP3, BANF1, BANP, BAP1, BARD1, BATF3, BAX, BAZ1B, BAZ2A, BAZ2B, BCAR1, BCAS2, BCAS4, BCL2L12, BCL2L13, BCL2L2-PABPN1, BCL7B, BCORL1, BCS1L, BEGAIN, BEND6, BEND7, BEX3, BICD1, BICDL1, BICRA, BID, BIN1, BIVM, BKGD, BLCAP, BLTP1, BLVRA, BMAL2, BNIP2, BOC, BOD1, BOD1L1, BORCS8-MEF2B, BPHL, BPTF, BRD8, BRIP1, BRMS1, BRPF1, BRSK2, BTBD10, BTBD3, BTBD7, BTBD9, BTN2A1, BTN2A2, BTN3A2, BTRC, C10orf143, C15orf40, C17orf58, C17orf75, C19orf44, C1D, C1orf50, C1orf52, C1orf54, C20orf96, C2CD2L, C2CD5, C2orf92, C3orf18, C5orf34, C6orf89, CA11, CAB39, CABIN1, CABYR, CACFD1, CACNA1B, CACNA1C, CACNA1E, CADM1, CADM2, CADPS, CALCRL, CALU, CAMK1, CAMK2B, CAMK2D, CAMK2G, CAMKK1, CAMKMT, CAMSAP1, CAMSAP2, CAMSAP3, CAMTA1, CAMTA2, CANX, CAPN10, CAPN15, CAPN3, CAPRIN2, CAPZB, CARD8, CARF, CARMIL1, CARS1, CASK, CASP2, CAST, CASZ1, CBFA2T2, CBFA2T3, CBLB, CBX4, CBX8, CBY1, CC2D1B, CCAR1, CCDC120, CCDC134, CCDC136, CCDC14, CCDC15, CCDC150, CCDC159, CCDC170, CCDC18, CCDC191, CCDC25, CCDC3, CCDC57, CCDC62, CCDC66, CCDC7, CCDC77, CCDC78, CCDC81, CCDC82, CCDC85A, CCDC88A, CCDC92, CCM2, CCNB1, CCNE1, CCNK, CCNT1, CCNT2, CCNY, CCP110, CCSER2, CCT3, CCZ1B, CD47, CD82, CD99, CDC14B, CDC42, CDC42BPA, CDC45, CDC7, CDCA7L, CDK10, CDK12, CDK16, CDK17, CDK5RAP1, CDK5RAP2, CDKL2, CDKL3, CDKN3, CDR2, CELF1, CELF5, CELF6, CENPE, CENPO, CENPS-CORT, CENPU, CEP135, CEP152, CEP164, CEP250, CEP350, CEP44, CEP63, CEP78, CEP83, CERS4, CERT1, CES4A, CFAP144, CFAP221, CFAP298, CFAP300, CFAP43, CFAP44, CFAP54, CFAP61, CFAP65, CFAP68, CFAP69, CFAP70, CFL2, CFLAR, CHD1, CHD2, CHD6, CHD7, CHD8, CHD9, CHKA, CHMP2B, CHN1, CHRNA5, CHTF8, CIAO1, CIAPIN1, CIMIP5, CIRBP, CIT, CIZ1, CKAP5, CKLF-CMTM1, CLASP1, CLASP2, CLASRP, CLCN2, CLDN12, CLDND1, CLEC2D, CLHC1, CLIP2, CLK1, CLK2, CLK3, CLK4, CLSTN1, CLTA, CLTB, CLXN, CMC2, CMTM8, CNIH1, CNIH3, CNKSR1, CNN2, CNNM3, CNOT1, CNOT10, CNOT2, CNOT8, CNR1, CNTNAP3B, CNTRL, COA1, COA8, COBLL1, COIL, COL11A1, COL16A1, COL18A1, COL19A1, COL21A1, COL23A1, COL25A1, COMMD4, COMMD6, COP1, COPB2, COPG1, COPS4, COPZ2, COQ3, COQ6, COQ9, COX16, COX18, COX19, COX4I1, COX7B, CPEB3, CPEB4, CPNE5, CPT1B, CPVL, CRAT, CRB2, CRCP, CREM, CRIM1, CRLS1, CROCC, CRPPA, CRTC1, CRTC2, CSF1, CSGALNACT2, CSRNP3, CTBP2, CTBS, CTC1, CTDSP2, CTH, CTNNA2, CTNNB1, CTR9, CUL1, CUL9, CWC25, CXXC1, CYB5R5, CYBC1, CYLD, CYREN, CYRIB, CYTH3, DAAM1, DAG1, DARS1, DAXX, DAZAP1, DBF4B, DBN1, DBR1, DBT, DCAF17, DCAF6, DCAF8, DCLK2, DCLRE1C, DCTN1, DCTN2, DCTN4, DCUN1D2, DCUN1D4, DCX, DCXR, DDA1, DDB2, DDHD1, DDI2, DDX17, DDX46, DDX5, DDX59, DDX60L, DECR2, DEDD2, DEF8, DEK, DELE1, DEMA1, DENND10, DENND2B, DENND3, DENND4C, DENND5A, DENND6B, DEPDC4, DERL1, DET1, DGKA, DGKB, DGKD, DGKE, DGKI, DGKZ, DGLUCY, DHRS11, DHRS12, DHX38, DHX57, DIAPH3, DICER1, DIP2A, DIP2C, DIS3, DISP1, DLEC1, DLG1, DLG2, DLG3, DLG4, DLGAP2, DLGAP4, DLST, DMKN, DMPK, DMTF1, DMTN, DMXL2, DNAAF11, DNAAF5, DNAH11, DNAH14, DNAH6, DNAH7, DNAI4, DNAI7, DNAJA1, DNAJB14, DNAJC10, DNAJC13, DNAJC21, DNAJC4, DNASE1, DNHD1, DNM1L, DNM2, DNM3, DNMT1, DNTTIP2, DOCK6, DOCK7, DOCK9, DONSON, DOP1A, DPF2, DPF3, DPH3, DPH7, DPM1, DPP8, DPY19L2, DPY19L4, DRAM1, DRC10, DRC4, DRC8, DSCC1, DSE, DTL, DTNB, DTNBP1, DTWD1, DTYMK, DUS2, DUSP18, DVL3, DYNC1LI2, DYNC2I1, DYNC2I2, EAPP, EBAG9, EBF3, ECD, EDA2R, EDEM1, EDEM3, EDIL3, EED, EEF1AKMT2, EEF1D, EFCAB11, EFCAB6, EGF, EGFL8, EHBP1, EHHADH, EHMT2, EIF2AK3, EIF2D, EIF4A2, EIF4E2, EIF4G1, EIF4G3, ELAPOR2, ELAVL1, ELAVL4, ELL2, ELMO2, ELMO3, ELMOD1, ELOVL2, EMID1, EML1, EML6, EMP3, EMSY, ENDOV, ENO1, ENOSF1, ENOX1, ENTPD6, ENTREP3, EPB41, EPB41L1, EPB41L2, EPB41L3, EPG5, EPHA6, EPHB4, ERBB2, ERBB4, ERBIN, ERC1, ERC2, ERCC1, ERCC6L2, ERCC8, ERG28, ERMARD, ERP29, ESRRG, ESYT2, ETF1, ETV1, EVA1C, EXOC2, EXOC6, EXOC7, EXOG, EXOSC1, EXOSC10, EXOSC3, EXOSC7, EXOSC9, EZH2, F3, FAAH, FAAP20, FAHD1, FAHD2A, FAM111A, FAM120A, FAM120B, FAM131A, FAM135A, FAM13A, FAM13B, FAM168A, FAM184A, FAM193B, FAM204A, FAM222B, FAM227B, FAM228B, FAM47E, FAM53B, FAM76B, FANCC, FANCI, FANCL, FANCM, FANK1, FASTK, FASTKD4, FAT3, FAXC, FBF1, FBH1, FBLIM1, FBN3, FBRS, FBRSL1, FBXL13, FBXL19, FBXL5, FBXO25, FBXO28, FBXO4, FBXO42, FBXO44, FBXO7, FBXW11, FBXW8, FCHO1, FCHSD2, FDPS, FEZ2, FHAD1, FHL1, FHOD1, FIBP, FIP1L1, FKBP7, FKRP, FKTN, FLAD1, FLNA, FLNB, FLOT2, FLVCR1, FMC1-LUC7L2, FMNL3, FN1, FNBP1, FNBP1L, FNBP4, FOCAD, FOSL1, FOXN2, FOXP1, FOXRED1, FOXRED2, FRAS1, FRS2, FSAF1, FSD1, FSD1L, FUBP3, FUCA2, FYN, FYRD1, G2E3, G3BP2, GAA, GABBR1, GAK, GALE, GALK2, GALNT12, GALT, GAMT, GANC, GAR1, GAREM1, GARNL3, GART, GATAD1, GATAD2A, GBF1, GCC2, GCDH, GCFC2, GDPD3, GDPD5, GFM1, GFRA2, GGA3, GHR, GIGYF2, GINS3, GIPR, GIT1, GK, GLG1, GLI1, GLIS2, GLMP, GLT8D1, GMIP, GNAO1, GNAS, GNB1L, GNPAT, GNPNAT1, GNPTG, GOLGA2, GOLGA4, GOLGB1, GOLIM4, GOLT1B, GPBP1, GPHN, GPR137, GPR137B, GPR161, GPRASP1, GPT2, GPX8, GRB10, GREB1, GRIA3, GRIA4, GRIK4, GRIN2D, GRIPAP1, GRM5, GSDME, GSE1, GTF2H2, GTF2H2C_2, GTF2IRD2B, GTPBP10, GTPBP8, GUCY1A1, GUCY1B1, GUF1, H2AZ2, HACD1, HACE1, HACL1, HAGH, HARS2, HAUS5, HBS1L, HDAC10, HDAC11, HDAC3, HDAC5, HDAC7, HDX, HECW1, HEG1, HELQ, HELZ, HEMK1, HEPH, HERPUD1, HES4, HFM1, HGSNAT, HIC2, HID1, HIGD1A, HIKESHI, HIPK3, HIVEP3, HJURP, HLCS, HLTF, HM13, HMBOX1, HMCN2, HMGCR, HMGXB3, HMOX2, HNMT, HNRNPA1L2, HNRNPA2B1, HNRNPDL, HNRNPH3, HNRNPR, HOXC6, HPS3, HPS5, HROB, HSD11B1L, HSD17B14, HSP90AB1, HSPBAP1, HSPD1, HUWE1, HYDIN, HYLS1, IAH1, IARS1, ICA1L, IFI27L1, IFI44, IFI44L, IFIT3, IFNAR2, IFRD2, IFT122, IFT172, IFT27, IGF2BP2, IKZF2, IKZF5, IL17RC, IL1RAP, ILDR2, IMPDH1, ING1, ING3, INO80, INPP1, INPP4A, INPP4B, INPP5A, INPP5B, INPP5F, INPP5J, INPP5K, INPPL1, INTS13, INTS14, INTS4, INTS6, INTS9, INVS, IP6K2, IPO4, IQCE, IQSEC2, IQSEC3, IRAG1, IRF7, IRF9, IST1, ITGA2B, ITGAE, ITGB1BP1, ITGB3BP, ITM2C, ITPK1, ITSN2, IVNS1ABP, IWS1, JADE1, JAKMIP2, JAKMIP3, JKAMP, JMJD1C, JMJD8, JMY, JOSD2, JPT1, KANK1, KANSL1, KANSL2, KAT5, KATNBL1, KCMF1, KCNAB2, KCNAB3, KCNC3, KCNH7, KCNH8, KCTD1, KCTD9, KDM1A, KDM3B, KDM4C, KDM5A, KDM6A, KHDRBS1, KHDRBS3, KHK, KIAA0232, KIAA0319, KIAA0513, KIAA0586, KIAA0753, KIAA1191, KIAA1217, KIAA1328, KIDINS220, KIF1B, KIF21A, KIF21B, KIF24, KIF27, KIF2A, KIFC2, KIRREL2, KIZ, KLC2, KLC4, KLF3, KLHDC1, KLHL13, KLHL22, KLHL24, KLHL29, KLHL5, KLHL8, KMT2C, KMT2D, KMT2E, KMT5A, KMT5B, KRABD5, KRIT1, KTN1, KYAT1, L1CAM, L3MBTL1, L3MBTL4, LAMP2, LAMTOR2, LARGE1, LARP1B, LCAT, LCMT1, LCOR, LCORL, LDAH, LDHB, LEMD2, LENG8, LETMD1, LHFPL3, LHPP, LIG4, LIMCH1, LIN7B, LINS1, LIPE, LLGL2, LMF1, LMNA, LMO7, LMTK1, LONRF3, LPP, LRCH1, LRCH2, LRCH3, LRP1, LRP12, LRP1B, LRRC1, LRRC28, LRRC37A2, LRRC37A3, LRRC40, LRRC4C, LRRC56, LRRC7, LRRC73, LRRFIP1, LRRFIP2, LSM14B, LTBP3, LTO1, LUC7L, LUC7L2, LYRM1, MACIR, MACO1, MACROD1, MACROH2A1, MAD1L1, MAGI1, MAGI2, MAGIX, MALT1, MAMDC4, MAMSTR, MAN2A2, MAN2C1, MAP2, MAP2K4, MAP3K1, MAP3K12, MAP3K13, MAP3K4, MAP3K8, MAP4, MAP4K4, MAPDA, MAPK10, MAPK15, MAPK8IP3, MAPKAPK5, MAPKBP1, MAPRE3, MARF1, MARK2, MARK3, MARK4, MAST4, MATCAP1, MATR3, MAU2, MBD1, MBD6, MBNL1, MBOAT2, MBTD1, MCCC2, MCFD2, MCM3AP, MCTP1, MDM2, MDN1, ME2, MEAF6, MEAK7, MED12L, MED15, MED21, MED4, MEF2A, MEGF6, MEIS2, MESD, METAP1D, METAP2, METTL13, METTL22, METTL23, METTL26, METTL3, MFF, MFNG, MFSD8, MGAT5B, MIA2, MIB2, MICAL3, MICALL2, MICU3, MIDEAS, MIER1, MIGA1, MINDY3, MINK1, MIPOL1, MIS18BP1, MLF1, MLH3, MLLT10, MLLT3, MMAA, MMP17, MMS19, MOB1B, MOB3A, MOK, MON1A, MORF4L1, MORF4L2, MORN5, MPDZ, MPHOSPH9, MPP1, MPP3, MPPED2, MPRIP, MRI1, MROH6, MRPL15, MRPL38, MRPL43, MRPL45, MRPL55, MRPS10, MRPS18C, MRPS25, MRPS31, MRRF, MRS2, MSANTD1, MSANTD2, MSANTD3-TMEFF1, MSI1, MTA1, MTA3, MTCL1, MTDH, MTERF1, MTERF2, MTERF4, MTF2, MTFMT, MTFR1L, MTHFSD, MTMR1, MTMR12, MTMR14, MTMR3, MTMR6, MTMR8, MTO1, MTRF1, MTRFR, MTSS1, MUTYH, MXD1, MYCBP2, MYEF2, MYL12A, MYLIP, MYLK, MYO10, MYO15B, MYO19, MYO6, MYO9B, MYRF, MZT2A, MZT2B, N4BP2, N4BP2L2, NAA16, NAA30, NAB1, NADK, NAF1, NALCN, NAPB, NASP, NAXD, NAXE, NBEAL1, NBEAL2, NBPF1, NBPF12, NBPF15, NBPF3, NBPF8, NCALD, NCDN, NCKAP1, NCKAP5, NCOA1, NCOA5, NCOA7, NCOR2, NDST1, NDUFA5, NDUFAF6, NDUFAF7, NDUFV3, NECAP2, NEDD4, NEIL1, NEK11, NEK3, NEK7, NENF, NEO1, NETO1, NEU1, NEU3, NEURL4, NFASC, NFAT5, NFATC3, NFRKB, NHSL2, NINL, NIPA2, NIPAL2, NIPBL, NIPSNAP2, NIPSNAP3B, NKAIN2, NKTR, NLGN1, NLGN4X, NLRX1, NME1, NME5, NME6, NMNAT3, NOD1, NOL9, NOVA1, NPC2, NPHP3, NPIPB5, NPL, NPM1, NPM2, NPM3, NPRL3, NQO1, NQO2, NR1H3, NR2C1, NR4A1, NRCAM, NRDE2, NRG2, NRIP1, NRP1, NRXN2, NSD2, NSD3, NSDHL, NSRP1, NSUN3, NSUN4, NSUN6, NT5C2, NT5C3B, NTNG1, NTRK3, NUB1, NUBPL, NUDC, NUDT9, NUMA1, NUP107, NUP153, NUP54, NUP62, NVL, OBSCN, OCIAD1, ODAD2, ODF2L, OFD1, OGA, OGDH, OGT, ORC3, ORC4, ORC5, ORMDL3, OSBP2, OSBPL1A, OSBPL8, OSGEPL1, OTUD3, OTUD5, OTUD6B, OXCT1, OXSR1, P2RX4, P3H3, P4HA1, P4HA2, PACRGL, PAFAH1B1, PAIP1, PAK1IP1, PAK3, PAK4, PAK6, PALM2AKAP2, PAM, PANK3, PANK4, PANX2, PAPPA, PAQR3, PARD3, PARD3B, PARP2, PARP6, PARP8, PBRM1, PCBP2, PCBP4, PCDH11X, PCDH15, PCED1A, PCGF6, PCM1, PCMTD2, PCNP, PCNT, PCNX1, PCNX2, PCSK7, PDE11A, PDE8A, PDE9A, PDK1, PDLIM2, PDLIM4, PDPR, PDXDC1, PDZD2, PDZD4, PECR, PELI1, PER3, PFKM, PGAM5, PGAP2, PGCKA1, PGS1, PHACTR4, PHC1, PHF11, PHF14, PHF2, PHF20L1, PHKA1, PHKG2, PHLDB1, PICALM, PICK1, PIEZO1, PIGQ, PIK3C2A, PIK3IP1, PIN4, PIP4K2B, PIP5K1A, PIP5K1C, PIR, PKM, PKN2, PKP4, PLA2G4C, PLA2G6, PLCB2, PLCB3, PLCG1, PLD6, PLEC, PLEKHA2, PLEKHA5, PLEKHA6, PLEKHG2, PLEKHG3, PLEKHJ1, PLPP1, PLPP4, PLSCR1, PLXDC1, PLXNA1, PLXNA3, PLXNB1, PLXNB2, PMF1, PMM2, PMP22, PMS1, PNISR, PNPLA6, PNPT1, POC1B, POFUT1, POLA1, POLB, POLD2, POLE2, POLG2, POLL, POLM, POLN, POLR2E, POLR2F, POMT1, PPA2, PPARA, PPARD, PPCDC, PPFIA2, PPFIA3, PPFIA4, PPHLN1, PPIA, PPIL2, PPIL4, PPIL6, PPIP5K2, PPM1J, PPM1K, PPOX, PPP1R12A, PPP1R12B, PPP1R26, PPP1R37, PPP1R42, PPP1R9A, PPP2R1B, PPP2R2B, PPP2R2C, PPP2R2D, PPP2R3B, PPP2R3C, PPP2R5B, PPP2R5D, PPP4R3B, PPP4R4, PPP6C, PPP6R1, PPP6R3, PPRC1, PRC1, PRDM10, PRDM15, PRDM16, PRDM2, PREPL, PRIMPOL, PRKAA2, PRKAB2, PRKACB, PRKD2, PRMT7, PRMT9, PRORP, PRP4K, PRPF39, PRPF40A, PRPF40B, PRPSAP2, PRR14, PRR5-ARHGAP8, PRR5L, PRRC2A, PRUNE1, PRUNE2, PSD, PSMA4, PSME3, PSMF1, PSTK, PTCD3, PTCH1, PTGES3, PTK2, PTMA, PTP4A2, PTPN11, PTPN12, PTPN18, PTPN21, PTPRD, PTPRG, PTPRN2, PTPRS, PUF60, PUM2, PUM3, PUS10, PUS3, PUS7, PXK, PXN, PXYLP1, PYM1, QKI, QRSL1, QTGAL, R3HCC1L, R3HDM1, R3HDM2, RAB11FIP3, RAB1A, RAB36, RAB3GAP1, RAB3IL1, RAB40B, RAB40C, RAB4A, RAB9A, RABGEF1, RABL2A, RABL2B, RACGAP1, RACK1, RAD17, RAD51D, RAD52, RAD9A, RALGAPA1, RALGAPA2, RALGDS, RALGPS1, RALGPS2, RAMAC, RANBP17, RANBP2, RANBP3, RAPGEF2, RAPGEF6, RAPH1, RARS2, RASA1, RASA2, RASA3, RASGEF1B, RASGRF1, RASGRP2, RASSF2, RASSF4, RASSF8, RB1CC1, RBFOX2, RBFOX3, RBIS, RBKS, RBM20, RBM23, RBM26, RBM28, RBM3, RBM39, RBM41, RBM6, RBM7, RBMS3, RBX1, RC3H1, RCC2, RCE1, RCOR2, RCOR3, RDX, RECQL, RECQL5, REEP3, RELB, RELCH, REPS2, RERE, RESF1, REST, REV1, REXO1, RFC5, RFFL, RFWD3, RFX3, RFX5, RGMA, RHBDF1, RHNO1, RHOA, RHOBTB1, RHOQ, RIC1, RIIAD1, RIMKLB, RIMS1, RIMS2, RINT1, RIOK1, RIPK1, RIT1, RMDN1, RMI1, RMP64, RNASEH2B, RNF10, RNF121, RNF138, RNF14, RNF146, RNF157, RNF181, RNF182, RNF207, RNF216, RNF24, RNF34, RNF38, RNF8, RO60, ROBO1, ROBO2, ROGDI, RP9, RPAIN, RPF2, RPGR, RPGRIP1L, RPP38, RPRD2, RPS3A, RPS6KA1, RPS6KA2, RPS6KB1, RPS6KB2, RPS6KC1, RPS6KL1, RPS8, RPUSD1, RRAGB, RRAGD, RSKR, RSPRY1, RSRC2, RTKN, RTN4, RTTN, RUFY1, RWDD3, RYR1, RYR2, SAAL1, SACS, SALL2, SAMD11, SANBR, SARNP, SAT2, SAXO6, SBF2, SCAF8, SCAI, SCAP, SCAPER, SCART1, SCLY, SCMH1, SCML1, SCN8A, SCN9A, SDCCAG8, SDF4, SDHAF2, SDR39U1, SEC14L1, SEC14L2, SEC31A, SEC61A1, SECISBP2L, SELENOH, SELENOI, SELENOO, SEMA3B, SEMA4C, SEMA6A, SEMA6C, SERAC1, SERPINE2, SETD2, SETD4, SETD5, SETD6, SF1, SF3A3, SF3B1, SFI1, SFMBT2, SFT2D1, SGCB, SGF29, SGIP1, SGO1, SGPP1, SH2B1, SH3GL2, SH3GLB1, SH3GLB2, SH3YL1, SHANK3, SHF, SHMT1, SHPRH, SHROOM2, SHTN1, SIGIRR, SINHCAF, SIRAL2, SIRT5, SKA2, SKP2, SLC12A4, SLC12A7, SLC15A3, SLC16A10, SLC18A1, SLC19A2, SLC22A23, SLC25A12, SLC25A14, SLC25A17, SLC25A25, SLC25A27, SLC25A29, SLC25A32, SLC25A33, SLC25A42, SLC25A43, SLC27A3, SLC29A3, SLC2A11, SLC30A7, SLC35A3, SLC35B3, SLC35D2, SLC35E2B, SLC36A4, SLC3A2, SLC44A3, SLC4A3, SLC4A7, SLC50A1, SLC5A7, SLC60A2, SLC68A1, SLC6A8, SLC71A2, SLC7A11, SLC7A6, SLC8A1, SLC9A5, SLC9D1, SLCO5A1, SLIT2, SLITRK2, SLMAP, SLX4IP, SMAD7, SMARCA2, SMARCAL1, SMARCC2, SMARCD1, SMARCD3, SMC1A, SMC5, SMG1, SMG5, SMG6, SMIM8, SMN1, SMTN, SMUG1, SMURF1, SNAP25, SNAPC3, SNPH, SNRNP70, SNRPA1, SNRPD1, SNRPN, SNTG1, SNX14, SNX16, SNX17, SNX19, SNX31, SOCS7, SORBS1, SORBS2, SORCS1, SOS2, SOX5, SP3, SPAG9, SPART, SPATA20, SPATA6, SPCS1, SPEG, SPG7, SPHK2, SPIDR, SPIRE2, SPOPL, SPOUT1, SPRING1, SPRTN, SPTAN1, SRC, SREBF1, SREK1IP1, SRP19, SRPK2, SRRT, SRSF10, SRSF3, SRSF6, SS18, SS18L1, SSBP2, SSH2, SSR1, ST3GAL1, ST3GAL4, ST3GAL6, ST6GALNAC6, ST7, STAC3, STAG2, STAM, STARD9, STIM1, STK36, STK39, STK40, STRADA, STRIP2, STRN4, STX16, STX3, STXBP1, SUCO, SULT4A1, SUN1, SUPT6H, SUPV3L1, SURF1, SUZ12, SYDE2, SYNE2, SYNGAP1, SYNJ1, SYT14, SYT7, SZRD1, SZT2, TACC2, TADA2A, TAF11, TAF1C, TANC2, TANGO2, TAPT1, TATDN3, TBC1D1, TBC1D12, TBC1D15, TBC1D19, TBC1D22B, TBC1D23, TBC1D26, TBC1D2B, TBC1D4, TBC1D5, TBC1D8, TBC1D9, TBC1D9B, TBCD, TBCE, TBCK, TBL1X, TBL1Y, TBP, TCEA1, TCEAL7, TCF7L2, TCOF1, TCP1, TCP11L2, TCTN1, TDRD7, TENM1, TENM3, TENM4, TENT2, TENT4A, TENT4B, TEPSIN, TERF1, TET2, TEX29, TEX30, TFB1M, TFDP1, TFIP11, TFPT, TFR2, TGDS, TGIF1, THAP6, THEM4, THOC2, THUMPD2, TICRR, TIMM50, TIMM8B, TINF2, TIRAP, TLE1, TLE2, TLE3, TM7SF2, TM7SF3, TM9SF2, TM9SF3, TMC6, TMEM135, TMEM14A, TMEM150A, TMEM161A, TMEM161B, TMEM168, TMEM175, TMEM18, TMEM200A, TMEM230, TMEM232, TMEM245, TMEM25, TMEM267, TMEM38B, TMEM41A, TMEM45A, TMEM63B, TMEM67, TMEM70, TMEM87B, TMEM91, TMEM94, TMEM98, TMTC4, TMX2, TNC, TNFRSF10B, TNFRSF12A, TNFRSF19, TNFSF9, TNIK, TNK2, TNKS2, TNPO1, TNPO3, TNRC18, TNRC6B, TNRC6C, TOM1L1, TOM1L2, TOMM7, TOP3B, TOP6BL, TOR1AIP2, TOR1B, TOR2A, TPCN2, TPD52, TPD52L2, TPM1, TPM3, TPRA1, TPTEP2-CSNK1E, TRA2A, TRABD2B, TRAF3IP2, TRAK2, TRAPPC11, TRAPPC2, TRERF1, TRIM2, TRIM35, TRIM37, TRIM41, TRIM59, TRIM65, TRIM9, TRIOBP, TRIP11, TRIP4, TRIT1, TRMT2A, TRMT2B, TRMT9B, TRMU, TRPC1, TRPM7, TRPT1, TSFM, TSGA10, TSLIG1, TSLIG3C, TSN, TSNAX, TSNAXIP1, TSPAN12, TSPAN2, TSPOAP1, TTBK2, TTC14, TTC21A, TTC23, TTC27, TTC28, TTC3, TTC32, TTC39B, TTC39C, TTC6, TTC7A, TTC7B, TTLL11, TTLL3, TTYH3, TUBB6, TUBG2, TUFT1, TUSC3, TUT4, TVP23C, TVP23C-CDRT4, TXLNA, TXNDC11, TYW3, TYW5, U2AF1L4, U2SURP, UAP1L1, UBA3, UBAP1, UBAP2, UBE2B, UBE2D4, UBE2F, UBE2G1, UBE2J2, UBE2W, UBN1, UBQLN1, UBR5, UBXN11, UBXN2B, UHMK1, UIMC1, UNC5A, UNC80, UNK, UNKL, UPF3A, UPP1, UPRT, UQCRH, URB1, URGCP, USF2, USP10, USP12, USP19, USP25, USP28, USP30, USP35, USP54, USP9Y, USPL1, UTP25, VAPB, VARS2, VAV3, VCF1, VEGFA, VEGFB, VEZT, VHL, VIRMA, VPS13A, VPS28, VPS4B, VPS54, VRK3, VSTM2B, VSTM2L, VWA1, VWA3A, WAPL, WARS1, WASF1, WASHC2C, WASHC4, WASHC5, WDR17, WDR19, WDR27, WDR37, WDR41, WDR44, WDR45, WDR45B, WDR54, WDR59, WDR73, WDR90, WDSUB1, WHR1, WNK1, WNK2, WRN, WSB1, WWOX, XPC, XPO1, XPOT, XRCC5, XRRA1, XYLB, YAF2, YAP1, YARS1, YEATS2, YJEFN3, YME1L1, YPEL5, YTHDF3, YWHAE, YY1AP1, ZBTB20, ZBTB25, ZBTB34, ZBTB43, ZBTB48, ZC3H11A, ZC3H13, ZC3H18, ZC3H4, ZCCHC10, ZCCHC12, ZCWPW2, ZDHHC21, ZDHHC4, ZDHHC7, ZEB1, ZEB2, ZFAND3, ZFAND4, ZFAND6, ZFHX2, ZFP62, ZFR2, ZFX, ZFYVE16, ZFYVE21, ZFYVE27, ZFYVE28, ZGRF1, ZHX1, ZHX1-C8orf76, ZIK1, ZKSCAN2, ZKSCAN3, ZKSCAN8, ZMAT1, ZMIZ2, ZMPSTE24, ZMYM2, ZMYM5, ZMYND12, ZMYND8, ZNF106, ZNF133, ZNF136, ZNF138, ZNF143, ZNF17, ZNF195, ZNF207, ZNF215, ZNF227, ZNF232, ZNF239, ZNF254, ZNF260, ZNF263, ZNF266, ZNF267, ZNF274, ZNF275, ZNF276, ZNF280D, ZNF283, ZNF287, ZNF317, ZNF331, ZNF343, ZNF346, ZNF347, ZNF384, ZNF410, ZNF415, ZNF417, ZNF420, ZNF433, ZNF438, ZNF45, ZNF480, ZNF483, ZNF485, ZNF497, ZNF512, ZNF512B, ZNF518A, ZNF519, ZNF527, ZNF529, ZNF532, ZNF550, ZNF559, ZNF568, ZNF573, ZNF587, ZNF607, ZNF611, ZNF614, ZNF615, ZNF620, ZNF624, ZNF638, ZNF644, ZNF655, ZNF678, ZNF680, ZNF688, ZNF69, ZNF710, ZNF711, ZNF714, ZNF74, ZNF761, ZNF77, ZNF773, ZNF778, ZNF805, ZNF823, ZNF827, ZNF84, ZNG1A, ZRANB3, ZRSR2, ZSCAN21, ZSCAN32, ZWILCH, ZXDC, ZYX, ZZZ3
Column: 41467_2025_67725_MOESM9_ESM.xlsx-ES-GeneID; 41467_2025_67725_MOESM9_ESM.xlsx-ES-geneSymbol

Genes (561): AAR2, ABCA1, ABR, ACADM, ACAT2, ACSF3, ACTG1, ADAMTS12, AEBP1, AFAP1, AGER, AIMP2, AK8, AKT1, ALKBH4, AMDHD2, ANAPC10, ANKRD13B, ANKRD36, ANKRD36B, ANKRD52, APPL2, ARAP3, ARFIP2, ARHGEF9, ARID2, ARIH2, ARL16, ASCC2, ASGR1, ASIC3, ASL, ASTN1, ATG4B, ATP2B1, ATP6V0C, ATP7B, AUTS2, AVIL, B3GLCT, BAIAP3, BANF1, BAX, BBS4, BCLAF1, BICD1, BICDL1, BORCS5, BPHL, BRD3, BRD8, BRPF1, BTRC, C16orf95, CARD8, CARMIL3, CASP8AP2, CATSPERG, CBY1, CCDC134, CCDC40, CCDC57, CCDC78, CCDC88A, CCT8, CD151, CDAN1, CDHR3, CDK10, CECR2, CENPK, CEP128, CEP152, CEP44, CFL1, CHAF1A, CHD4, CHD8, CHD9, CHFR, CHMP7, CHRNB2, CKB, CLCC1, COL16A1, COL18A1, COMMD3-BMI1, COMMD4, COMMD6, COPB2, COPG1, COX7C, CPAMD8, CRB2, CRCP, CSNK1G1, CTC1, CUL9, CWC25, CYBC1, CYLD, CYP27C1, CYTH2, DAG1, DAPK1, DCAF17, DCTN1, DCTN2, DCX, DCXR, DDB2, DDX21, DDX3X, DDX51, DELE1, DFFB, DGLUCY, DKC1, DLG3, DMAC1, DMAC2, DMPK, DNAJB1, DNAJC13, DNMT1, DPF2, DRAM2, DTYMK, DVL3, DYNC1LI2, DYNC2I1, DZIP1, EEF1D, EEF1G, EGFL8, EHMT1, EIF1AD, EIF2B5, EIF2D, EIF5, ELP1, ELP2, EML2, ENOSF1, EPHA10, EZH2, FAM193B, FAM86B1, FASN, FASTK, FBXO44, FDPS, FGFR1, FGFR3, FIBP, FKBP8, FLNA, FLNC, FLOT1, FMC1-LUC7L2, FMNL3, FUZ, FXYD7, GAA, GALNT13, GANC, GCC2, GLT8D1, GNA12, GNAS, GNL3, GOLGA1, GOLGA8A, GOLGA8B, GOPC, GREB1L, GRHPR, GRIP2, GRK2, HCCS, HDAC10, HDAC5, HDAC6, HEATR6, HECTD1, HERPUD1, HES4, HIP1R, HMGCR, HMGN1, HMGN2, HMOX2, HNRNPH1, HNRNPUL1, HOPX, HOXB6, HPS1, HSF4, HSPE1-MOB4, HUWE1, HYOU1, IBTK, IDH3B, IFT122, IL17RC, INO80D, INPP5F, INPPL1, INTS14, IP6K2, IRF3, IRF9, ITGA7, ITPRID2, JMJD8, KANK4, KANSL1L, KAT2A, KAT6B, KHSRP, KIAA1549, KIF14, KIF16B, KIF1C, KLC2, KLHDC3, KMT2B, KMT2D, KMT2E, LAMA5, LCAT, LCN12, LMF2, LMNA, LPAR1, LRP1, LRRC45, LRRC49, LSM6, LTBP3, LUC7L, MACROD1, MAN2C1, MAP3K12, MAP3K13, MAP4K5, MAP6, MAPK15, MAT2A, MDK, MEGF6, MEIS3, MEN1, MFN2, MFSD11, MIB2, MIPEP, MIS12, MLF1, MNAT1, MOB2, MORF4L2, MOSPD3, MOV10, MROH8, MRPL11, MRPL14, MRPL40, MRPL43, MTCH1, MTHFD1L, MTRES1, MYL6, MYO5A, NAA35, NADK, NAP1L1, NAPEPLD, NAXE, NBEAL2, NBPF12, NBPF15, NCDN, NCOR1, NCOR2, NDOR1, NEK11, NEK4, NFATC4, NIM1K, NINL, NIT2, NPEPPS, NPHP4, NPIPB4, NPM2, NRDC, NSD2, NSMCE2, NTN1, NTRK3, NUCB2, OCIAD1, OGDHL, OSBPL9, OTUD5, P3H1, P3H3, PABPC4, PAFAH1B1, PAOX, PARP2, PARP6, PARP9, PATJ, PCBP2, PCBP4, PCMTD2, PCNX3, PDLIM7, PFDN5, PFKM, PGAM5, PHETA1, PHF19, PHF3, PHKG2, PHLPP2, PHOSPHO2, PIGL, PIK3CA, PIK3IP1, PINX1, PKD1, PKM, PLAGL1, PLD3, PLEC, PLOD1, PLXNB3, PNPLA6, POFUT2, POLG, POLL, PPFIA3, PPIA, PPOX, PPP1R9A, PQBP1, PRELID3B, PRKAR1A, PRPF19, PRPF39, PRR14L, PRRC2A, PSAP, PSMB2, PSMD4, PSMG3, PTCD3, PTCH2, PTGES3, PTOV1, PTPRU, PUS7, QKI, R3HDM1, RAB11A, RAB34, RAD52, RASGEF1B, RASGEF1C, RASSF7, RBIS, RBM12B, RBM5, RCOR1, RECQL, RECQL4, RHOBTB1, RIBC1, RIMKLB, RNF13, RNF167, RNF220, ROGDI, RPL12, RPL13A, RPL28, RPL7A, RPP14, RPS14, RPS16, RPS6KB2, RPS9, RPUSD1, RRP36, RSKR, RSRP1, RTCA, S100A6, SAFB, SAMD12, SAXO6, SCHIP1, SCML4, SCN3A, SCYL1, SDHAF2, SDK1, SDR39U1, SEC14L2, SECISBP2, SEMA3B, SEMA6A, SF3B1, SH3GLB1, SHMT2, SIK3, SINHCAF, SIRPA, SKA3, SKAP2, SLC1A3, SLC20A1, SLC35B3, SLC35F5, SLC37A4, SLC38A10, SLC39A7, SLC45A1, SLC4A3, SLC52A2, SLC6A8, SLX4IP, SMARCB1, SMUG1, SNAP91, SNRK, SNRPD1, SNX19, SORBS1, SP1, SPATA20, SPEG, SPG7, SPIN3, SPMIP6, SPTLC1, SRC, SRSF4, SRSF9, STARD9, STAT3, STOML2, STRADA, STRN4, SURF1, SZT2, TAF1C, TAF6, TAF9, TAGLN, TAMM41, TAOK2, TBC1D17, TBC1D20, TBK1, TCEA2, TCEAL4, TDP2, TENT2, TFB1M, TFPT, THBS3, THTPA, TMED7-TICAM2, TMEM14B, TMEM230, TMEM25, TMEM94, TMX1, TOM1L1, TOMM5, TOP3B, TPI1, TPR, TRAFD1, TRIM39-RPP21, TRIOBP, TRMT2A, TRPM7, TSLIG1, TSN, TSNAXIP1, TTC23L, TTC3, TTYH1, TVP23C, TYMP, TYSND1, U2AF1L4, UBA1, UBALD1, UBE2D3, UBE2I, UBE2J2, UBE2V1, UBN1, UHRF2, UPRT, USP19, USP4, USP40, USP47, USP48, VEGFA, VPS28, VPS52, VPS72, WASF1, WASHC1, WASHC2C, WASHC3, WDR45, WNK2, WNK3, WSB1, XRRA1, YAP1, YPEL5, YY1, ZBED11, ZBTB49, ZCCHC9, ZDHHC4, ZFAND2B, ZFP62, ZGPAT, ZIK1, ZKSCAN7, ZMIZ2, ZMYM3, ZNF133, ZNF146, ZNF260, ZNF30, ZNF317, ZNF382, ZNF418, ZNF518A, ZNF525, ZNF576, ZNF577, ZNF596, ZNF610, ZNF618, ZNF669, ZNF692, ZNF714, ZNF790
Column: 41467_2025_67725_MOESM9_ESM.xlsx-A5SS-GeneID; 41467_2025_67725_MOESM9_ESM.xlsx-A5SS-geneSymbol

Genes (677): AAAS, ABCA7, ABCC10, ACAD9, ACAP3, ACSL4, ACSS1, ACTR1A, ADAM15, ADAM17, ADAMTS10, ADAMTS9, ADCK5, ADCY2, ADGRB1, ADGRB2, ADIPOR1, AEBP1, AFF4, AGAP4, AHI1, AIFM1, AKAP8L, ALAD, ALCAM, ALDOA, ALG8, ALKBH2, ANK3, ANKRD36, ANKRD36B, ANKRD36C, ANKRD37, ANKS1A, ANKS6, ANXA6, AP2A2, APBB2, APC, APEH, APIP, APLP2, ARFGEF1, ARHGAP21, ARHGEF1, ARHGEF11, ARMC9, ARMCX2, ARMCX4, ARPC4-TTLL3, ARSA, ASCC3, ASH2L, ASNS, ATAD2, ATAT1, ATG16L2, ATG4D, ATP13A1, ATP1B2, ATR, ATXN2L, B4GALNT4, BCL2L2-PABPN1, BCS1L, BICRA, BIRC6, BLTP1, BLTP2, BRD3, BRD8, BRSK2, BTAF1, C12orf75, C1orf174, C21orf58, C6orf118, CACNA1H, CALM3, CAPG, CARF, CARMIL3, CC2D1B, CCDC106, CCDC125, CCDC138, CCDC150, CCDC157, CCDC159, CCDC18, CCDC24, CCDC92, CCNJ, CCNL2, CCT8, CDC27, CDON, CELF3, CELF6, CELSR3, CENATAC, CENPT, CEP131, CEP164, CEP95, CERS2, CES2, CFAP157, CFAP69, CHD3, CHST6, CHUK, CIART, CIC, CIZ1, CLEC18B, CLK1, CLU, CNN2, COL16A1, COPG1, COQ8B, CPT1B, CRELD1, CTBS, CTDNEP1, CTDSP2, CUEDC2, CUL7, CUL9, CYP2D6, CYP51A1, DCAF8, DCC, DCHS1, DCXR, DDHD2, DDX41, DDX49, DDX5, DECR2, DENND10, DGKD, DGKE, DHCR7, DHDDS, DHX35, DIP2B, DIXDC1, DLG4, DMAP1, DNAH14, DNAJC10, DNASE1, DNHD1, DNMT3A, DOLPP1, DOP1A, DPAGT1, DPM1, DRC12, DTNA, DYNC1H1, DYNC1LI2, DYNC2I1, DZANK1, EBF4, EDA2R, EDRF1, EEF1AKMT2, EEF1D, EFEMP2, EHMT2, EIF2AK2, EIF4G1, EIF4G2, ELMO2, EME1, ENGASE, EPHB6, EPS8L2, ERAL1, ERCC1, ERCC8, ERO1A, ESRRA, ESYT2, EVI5L, EVL, EXOSC8, FAM133B, FAM168A, FAM193B, FAM76B, FANCG, FASN, FBN3, FBXO44, FCHO1, FDFT1, FHIP2B, FKBP11, FKBP1B, FLII, FLNA, FLNC, FMC1-LUC7L2, FNDC3A, FOXP2, FOXP4, FUBP1, FUBP3, FYRD1, GALT, GATD1, GCAT, GCDH, GGT7, GIGYF2, GMPPA, GNPTG, GOLGA2, GORASP1, GPAM, GPANK1, GPATCH8, GPR137, GPS1, GRIK5, GRK3, GSDMB, GSTK1, GSTP1, GTF3C2, H2BC5, HABP4, HARS2, HAUS5, HBS1L, HDAC5, HDAC9, HDGF, HDLBP, HEATR5A, HECTD1, HECTD4, HERC2, HES4, HFE, HHAT, HLA-A, HMGCR, HMGN1, HMGN2, HNRNPUL1, HOOK2, HSPA8, IARS1, IDH3A, IDUA, IFFO1, IFT172, IGHMBP2, IMPG2, INPP5F, INPPL1, INVS, IRF3, IST1, IVNS1ABP, JAKMIP3, JMJD1C, KCNA2, KCNQ3, KIAA1191, KIF16B, KIF21B, KIF3A, KIFC1, KIRREL2, KLC2, KLHDC9, KLHL5, KMT2B, KMT2D, KMT5B, KPTN, KRIT1, LAMA5, LARP1B, LBR, LEMD2, LEMD3, LIG1, LINS1, LMNA, LPCAT4, LRCH3, LRP1, LRP6, LRRC14, LRRC75B, LSS, LUC7L, MADD, MAMDC4, MAN2C1, MAP3K12, MAP3K8, MAPK12, MAPK15, MAT2A, MDM4, MED12L, MED13, MED15, MED19, MEGF6, MEST, MGA, MIA2, MIB2, MIF4GD, MINK1, MKNK2, MLX, MMS19, MPDZ, MPHOSPH6, MPHOSPH9, MRPL2, MRRF, MRTFA, MSTO1, MTCL1, MTERF2, MTERF4, MTPAP, MTRF1, MUC1, MUTYH, MVD, MYL5, MYO15B, N4BP2, NABP2, NAXE, NBEAL1, NBEAL2, NBPF1, NBPF15, NBPF8, NCAPD2, NCBP1, NCDN, NCOR2, NDRG2, NDUFA3, NEIL1, NEK1, NEMP2, NEO1, NEURL4, NGLY1, NME4, NOL8, NOP14, NR1H2, NR2C2AP, NRBP1, NRXN3, NSFL1C, NT5C2, NUDT4, NUP214, NUP88, ODF2L, OGT, OPRK1, ORC4, OSBPL7, OSBPL8, OXNAD1, P3H3, PACSIN3, PARP2, PBRM1, PCDH9, PCDHA12, PCDHA6, PCIF1, PCLO, PCMTD2, PDE6B, PDLIM7, PER3, PEX5, PGAP2, PHLDB3, PIK3CD, PIK3R2, PIP5K1A, PLAGL1, PLCB3, PLCG1, PLD3, PLOD1, PLXNA3, PMS2, PNPLA3, PNPLA6, POLD2, POLR1E, POLR2E, POMT1, PPFIA2, PPHLN1, PPIL2, PPIL4, PPP1R12C, PPP1R21, PPP3CB, PPP6R1, PPP6R2, PPP6R3, PREB, PRIMPOL, PRKD2, PRMT9, PRPF31, PRPF39, PRPF40A, PRRC2A, PRUNE1, PSAP, PSMC1, PSMC5, PSMC6, PTGES3L, PTMA, PTPN18, PTRH1, PUS10, PXN, QPCTL, R3HDM2, RAB34, RAB3GAP1, RALGDS, RANBP10, RASA4B, RASSF4, RBBP4, RBM10, RBM23, RBM33, RBM39, REV1, REV3L, RFX5, RGL2, RGS11, RHBDF1, RHOBTB1, RHOT2, RIC8A, RINT1, RIPOR1, RIT1, RNF181, RNF40, RNH1, RPAP3, RPL13A, RPL5, RPS16, RPUSD1, RRP7A, RSPO2, RTKN, RUVBL2, RXRB, S100B, SCARB1, SCRIB, SDF4, SDK1, SEC13, SEC24C, SEC62, SELENOH, SELENOW, SEMA3B, SEMA4A, SEMA6C, SERAC1, SERF2, SET, SETD6, SETMAR, SGF29, SGSM1, SGSM3, SGTA, SH3GL2, SHC2, SHF, SHMT2, SIN3A, SKIC2, SKP2, SLC13A3, SLC20A1, SLC25A16, SLC25A27, SLC25A43, SLC27A3, SLC2A4RG, SLC30A6, SLC50A1, SLC68A1, SLC6A8, SLC7A6, SMARCA4, SMARCC2, SMARCD2, SMARCD3, SMC1A, SMYD5, SNX1, SPAG5, SPEG, SPICE1, SPPL2B, SPTBN2, SRRT, SRSF10, SRSF3, SSBP3, ST18, ST8SIA5, STAU2, STRIP1, STX1A, STX3, SUGP1, SWT1, SYN3, SZT2, TACO1, TAF1C, TAOK2, TBC1D23, TBC1D31, TBCD, TBCEL, TCEAL4, TCEAL7, TCF25, TCP1, TDG, TECPR1, TENT4A, TFIP11, TFPT, THOP1, TLK1, TM2D2, TM7SF2, TMEM120A, TMEM132E, TMEM208, TMEM216, TMEM237, TMEM53, TMEM88, TMEM91, TMEM94, TMOD3, TMPRSS5, TMSB10, TNIP1, TNPO2, TONSL, TP53BP1, TRAF4, TRAP1, TRIM28, TRIM33, TRIM39, TRIT1, TRMT13, TRPT1, TRUB1, TSPAN3, TSPOAP1, TSTD2, TTC19, TTC3, TTK, TTPAL, TTYH1, TUBE1, TUT7, TXNL4B, TYK2, U2AF1L4, UBA1, UBE3A, UBR4, UCHL5, ULK1, ULK3, UNC119, UNC13D, UNC45A, USF1, USP16, USP20, USP34, USP54, UTY, VAMP4, VARS2, VASP, VPS11, VPS13C, VPS16, VPS28, VWA5B1, WDPCP, WDR41, WDR45, WDR75, WDR83, XPR1, XRCC4, YIPF3, YTHDC2, ZBTB17, ZC3H15, ZCCHC8, ZCWPW1, ZDBF2, ZDHHC20, ZFAND2B, ZFP30, ZFP69, ZFYVE16, ZMIZ2, ZNF276, ZNF282, ZNF316, ZNF331, ZNF334, ZNF337, ZNF345, ZNF346, ZNF347, ZNF444, ZNF451, ZNF496, ZNF512, ZNF512B, ZNF561, ZNF610, ZNF630, ZNF638, ZNF69, ZNF692, ZNF704, ZNF76, ZNF782, ZNF83, ZSCAN21, ZSCAN31, ZYX
Column: 41467_2025_67725_MOESM9_ESM.xlsx-A3SS-GeneID; 41467_2025_67725_MOESM9_ESM.xlsx-A3SS-geneSymbol

Paper: PMC12847787 (part 3 of 5)
